Paper: PMC5800906
Source: Rummagene, which extracts columns of genes from supplementary tables. Genes are given as human symbols even where the study used another organism, and not in the table's order.

Column: oncotarget-09-7332-s002.xlsx-Sheet1-Unnamed_1
Caption: (WGS). Each sample achieved 113.9 Gb data, and the average sequencing depth was ∼38× (**Supplementary Table 1**)
Genes (136): PLEKHM1 CDKL5 DCHS2 TG NBPF10 SLC15A1 RTL9 NRP1 ZNF674 PRR23A IKZF5 CNOT9 DNAH5 SBNO1 RAB44 DACH2 OR2G3 PIAS2 ZNF98 ZNF287 ELF5 PCDHGC4 GNAQ HERC2 TAF7L ZNF614 MRC1 C2CD3 ST8SIA6 POU4F3 DNAJC1 SUSD6 SLITRK5 RPAP2 CFAP47 TENM4 ZNF285 UBR4 PCDH18 SLC38A8 MAGEC3 FAM171A1 NCK1 PCSK6 RAB40A AFF2 RMND1 ASXL1 FAM117A ASAH2 TRIP6 USP43 SON ANKHD1 MAN1A2 CALN1 BEND5 MAP4 SPART MID1 SESN1 ANXA13 ATP6V1G1 NBPF20 THAP12 PLAGL2 TAPBPL CTNNA3 SORCS1 TTK MOAP1 MACF1 XK ZNF594 CA2 KNG1 AKAP6 MSN ZNF530 MAP4K5 PLCE1 LEPR SLC6A9 PIAS1 ZNF211 KCNH1 CASQ2 SMARCA1 VPS11 CLVS2 NFE2L2 DOCK5 TRANK1 HELB POTEC CEP162 C1orf52 RGS1 BLTP3A ZNF621 RGPD5 BRCA2 GJA10 KCNMB1 TERB1 ACSM2B ORC2 SH3KBP1 MAN1A1 MAGEC2 SEC16B LARS1 VANGL2 SPATA31A5 DCX TSBP1 CNOT8 STX3 BACH1 KIAA1210 MCMBP NFKB1 PDGFC ANKRD24 TNS3 ASB9 GEN1 PEX2 SRPK2 NOX5 SORL1 ERMARD L3MBTL3 BTG4 MCHR2 FOXP2
